Paper: PMC5554606
Source: Rummagene, which extracts columns of genes from supplementary tables. Genes are given as human symbols even where the study used another organism, and not in the table's order.

Column: v1.xml-Table_1-Gene_Symbol
Genes (28): DCN, COL3A1, IL1A, EGF, CCN2, BMP7, IFNG, CAV1, IL10, FASLG, AKT1, CXCR4, COL1A2, CCL11, GREM1, CCL2, BCL2, EDN1, ENG, IL13, ACTA2, CCR2, IL13RA2, AGT, IL1B, HGF, CCL3, CEBPB

Column: v1.xml-Table_1-Unnamed_1
Genes (28): MMP2, ITGA1, ITGB8, PDGFB, ITGB3, LTBP1, PLAT, PDGFA, IL5, ILK, MMP3, ITGB1, NFKB1, ITGB6, MMP9, MMP13, MMP14, MMP8, JUN, LOX, IL4, ITGA2, ITGA3, INHBE, MMP1, MYC, ITGB5, ITGAV

Column: v1.xml-Table_1-Unnamed_2
Genes (27): TGIF1, TIMP1, STAT1, TGFBR2, TGFB2, SERPINH1, THBS2, SERPINA1, PLG, SMAD7, TGFB3, THBS1, SMAD3, SMAD6, SMAD4, STAT6, SERPINE1, SMAD2, TGFBR1, SNAI1, TIMP3, PLAU, SP1, TGFB1, TNF, TIMP4, TIMP2

Column: v1.xml-Table_3-Gene_Symbol
Genes (33): PDGFB, CCN2, ENG, STAT1, MMP14, MMP1, ITGB1, TGIF1, PDGFA, MMP9, SERPINE1, JUN, ITGB5, IL13RA2, IL13, ITGAV, SP1, ITGA2, NFKB1, LOX, TGFB1, ITGB3, MMP2, LTBP1, TIMP1, TGFBR2, STAT6, MYC, IL1A, TIMP2, CEBPB, PLAU, ILK
